Paper: PMC8970318
Source: Rummagene, which extracts columns of genes from supplementary tables. Genes are given as human symbols even where the study used another organism, and not in the table's order.

Column: Table_1.DOCX-0-id
Caption: Sixty-three DEGs between OSA and control subjects were identified in GSE135917 (**Supplementary Table 1**)  Identified DEGs between OSA and control subjects in GSE135917  Click here for additional data file
Genes (50): PPBP, SAA2-SAA4, OR10K2, EGR1, EPPIN, CCN1, WT1, CXCL2, FOS, KLHL4, SCN7A, SLPI, PTGS2, EIF1AY, APOB, EGFL6, PKHD1L1, SLC2A3, USP9Y, CLDN1, DUSP1, HBA2, DSC3, TM4SF19, PLA2G7, UTY, AREG, SULF1, HBB, SOCS3, ITLN1, PDLIM3, CNTN4, JUN, ZNF98, KLF4, CCL18, NFKBIZ, NR4A2, IL6, NR4A1, CSRNP1, FOSB, ATF3, ERAP2, CMKLR2, BPNT2, ZFP36, CD69, RGS1
